Source: Rummagene, which extracts columns of genes from supplementary tables. Genes are given as human symbols even where the study used another organism, and not in the table's order.

Genes (6): ITGAE CD274 FOXP3 LAG3 VTCN1 FUT4
Column: 41467_2023_Article_39173.pdf-1-Unnamed_3

Paper: PMC10284839
